Paper: PMC5928448
Gene lists read by software from the paper's tables and supplementary files (Rummagene). Names were converted to human gene symbols, whatever the organism studied; row order is not kept.

Column: Data_Sheet_1.xlsx-S_Table_1-Unnamed_3
Caption: We found methylation at **1**  Click here for additional data file
Genes (102): ABCA3, ABCC2, ACOT7, AIM2, ALDOA, ANKRD11, ANKRD33B, ANKRD46, ATAT1, BAZ1B, BCL3, BDH1, C19orf38, CCDC88B, CD84, CDH1, CFAP45, CIMAP1B, CPNE2, CREG1, CTNNBIP1, CYP4F3, DHRS9, EHMT2, EMC1, ENG, FBLN5, FHAD1, FOXP1, FRMD4A, GALNT2, GAPDH, GGT1, GLTP, GSE1, HLA-A, HLA-B, HLA-C, HLA-DMA, HLA-E, HLA-F, IL4, INPP5D, IRF1, JAZF1, JCAD, JDP2, KCNH2, KIAA1549L, LDB1, LMAN1, MAD1L1, MEFV, MVB12B, NCDN, NDRG1, NDUFS2, NLRC5, NMUR1, NOD2, NTM, NTRK1, ODAD1, PCBD2, PCYT1A, PEAK1, PIM3, POM121, PSMB8, RERE, RPTOR, S100P, S1PR1, SBNO2, SDE2, SEC14L1, SEC31B, SGPL1, SLC38A10, SLC43A2, SLC43A3, SLPI, SOCS3, SPARC, SRF, SSH1, ST14, TAP1, TESC, THADA, TMEM138, TNIP2, TRERF1, TRIM69, USP30, VGLL4, VMP1, VPS52, WDR25, ZFPM1, ZNF532, ZXDC

Column: Data_Sheet_1.xlsx-S_Table_2-Unnamed_5
Caption: We found methylation at **1**  Click here for additional data file
Genes (15): AIM2, CIMAP1B, GAPDH, GLTP, HLA-B, HLA-C, HLA-F, IRF1, MEFV, NMUR1, PSMB8, RPTOR, S100P, SEC14L1, TESC

Column: Data_Sheet_1.xlsx-S_Table_2-Unnamed_12
Caption: We found methylation at **1**  Click here for additional data file
Genes (17): AIM2, DTX3L, FBXW8, GLTP, HLA-F, IFI16, KPNA1, NMUR1, PARP14, PRRC2A, PSMB8, RPTOR, TAP2, TAPBPL, TCF19, TESC, ZNF200

Column: fphar-09-00207.nxml--Closest_gene
Caption: Table **2**  Top 20 CpG sites associated with sTNFR2 levelsNLRC5TAP1SOCS3PARP9SBNO2PSMB8C6orf134SGK269TRIM69TMEM49HLA-BBCL3SPECC1
Genes (13): ATAT1, BCL3, HLA-B, NLRC5, PARP9, PEAK1, PSMB8, SBNO2, SOCS3, SPECC1, TAP1, TRIM69, VMP1
